Paper: PMC12197750
Gene lists read by software from the paper's tables and supplementary files (Rummagene). Names were converted to human gene symbols, whatever the organism studied; row order is not kept.

Column: vetsci-12-00534.nxml-Table_1-Gene
Genes (6): SPP1 CSN2 CD36 CDKN1A ACACA CSN3
